Gene lists read by software from the paper's tables and supplementary files (Rummagene). Names were converted to human gene symbols, whatever the organism studied; row order is not kept.

Genes (8): ATP5PF, F10, F11, F12, F5, F7, F8, F9
Column: 41467_2025_63068_MOESM1_ESM.pdf-7-F3

Paper: PMC12365301
